Paper: PMC7694089
Source: Rummagene, which extracts columns of genes from supplementary tables. Genes are given as human symbols even where the study used another organism, and not in the table's order.

Column: cells-09-02353.nxml--Target
Caption: A summary of the non-coding RNAs involved in hypoxia-mediated cancer progression is given in **Table 1**  Non-coding RNAs affected by hypoxia in PDACHOXA9EZH2VimentinPD-L1MIIPHIF-1αZEB1miRNA-3923FOXC2miRNA-142miRNA-125a3p
Genes (6): HOXA9, ZEB1, FOXC2, MIIP, CD274, EZH2
